Source: Rummagene, which extracts columns of genes from supplementary tables. Genes are given as human symbols even where the study used another organism, and not in the table's order.

Genes (17): AKIRIN1, APPBP2, B3GNT7, BTG2, CCNJ, CDH11, CDS1, CKAP4, CLPP, CPEB3, CREB1, CREBRF, DCUN1D4, DLL4, E2F7, EDEM3, FAM193B
Column: 42003_2024_7207_MOESM1_ESM.pdf-0-Unnamed_0

Genes (17): FBXW7, FLRT3, GCC2, GLTP, GRIN2D, HOXA10, HOXA5, HOXB8, ING5, KCNK2, LRATD2, MARCKS, MMD, NABP1, NOVA1, NR2F2, NR2F6
Column: 42003_2024_7207_MOESM1_ESM.pdf-0-Gene_list

Genes (17): ONECUT2, PDE7B, PKIA, PLEKHH1, PLK2, PPIF, PPP1CC, RPGRIP1L, RUNX1, SLC6A1, SNAP25, SPRY2, SZRD1, TNPO1, TRIM23, UBE2N, USP46
Column: 42003_2024_7207_MOESM1_ESM.pdf-0-Unnamed_1

Genes (9): CDH11, CPEB3, FLRT3, GRIN2D, MARCKS, PPP1CC, SLC6A1, SNAP25, USP46
Column: 42003_2024_7207_MOESM1_ESM.pdf-1-Gene_symbol

Genes (9): HOXA5, HOXB8, ING5, NABP1, NR2F2, NR2F6, ONECUT2, PKIA, RUNX1
Column: 42003_2024_7207_MOESM1_ESM.pdf-2-HOXA10

Genes (8): PLK2, PPP1CC, RPGRIP1L, SNAP25, SPRY2, TNPO1, TRIM23, UBE2N
Column: 42003_2024_7207_MOESM1_ESM.pdf-2-PLEKHH1

Genes (7): AKIRIN1, BTG2, CPEB3, CREB1, CREBRF, DLL4, E2F7
Column: 42003_2024_7207_MOESM1_ESM.pdf-3-Transcription

Genes (7): APPBP2, CKAP4, CPEB3, FAM193B, GCC2, GLTP, MARCKS
Column: 42003_2024_7207_MOESM1_ESM.pdf-3-Cytoskeleton

Genes (7): CDH11, DLL4, FLRT3, HOXA10, HOXA5, HOXB8, SPRY2
Column: 42003_2024_7207_MOESM1_ESM.pdf-3-Development

Paper: PMC11608232
